Source: Rummagene, which extracts columns of genes from supplementary tables. Genes are given as human symbols even where the study used another organism, and not in the table's order.

Genes (10): ANXA1, ANXA2, CLTC, FLNB, MYH9, MYO1C, NUCLEOLIN, PKM, PLEC, SPTBN1
Column: mmc8.docx-0-Gene_Name

Paper: PMC12225930
